Paper: PMC7880998 (part 1 of 2)
Source: Rummagene, which extracts columns of genes from supplementary tables. Genes are given as human symbols even where the study used another organism, and not in the table's order.

Column: 41467_2021_21255_MOESM24_ESM.xlsx-Sup_Data_21_Serial_Sequencing-Gene
Caption: cases in which material for the primary malignancy was available for analysis (Supplementary Data **21**)  Supplementary Data 21
Genes (945): AAK1, AARS1, AASS, ABCA1, ABCA10, ABCA3, ABCA5, ABCA7, ABCA8, ABCC9, ABCD2, ACACB, ACAP3, ACER3, ACO1, ACOT13, ACP6, ACSM2A, ACSS1, ACSS2, ACTR1A, ACVR2A, ADAM30, ADAMTS14, ADAMTS15, ADAMTS17, ADAMTS20, ADAMTS6, ADAMTSL1, ADCY1, ADCY10, ADCY2, ADGRF4, ADGRF5, ADGRL3, ADGRV1, ADHFE1, ADM5, AFAP1L1, AGBL4, AGTR2, AHRR, AKT3, ALG10B, AMOT, AMPD3, ANGPTL1, ANKMY1, ANKRD30B, ANKRD33B, ANKS4B, AP3M2, AP5Z1, APC2, APOB, APOBEC3G, APOBR, AQR, ARB2A, ARFGEF3, ARHGAP28, ARHGAP32, ARHGAP39, ARHGEF10, ARHGEF19, ARHGEF25, ARHGEF26, ARK2C, ARMC9, ASAP2, ASB1, ASGR2, ASIC4, ASTN1, ASXL1, ASXL2, ASXL3, ATP1B1, ATP2A1, ATP6V1C1, ATP8A1, ATP8B2, ATR, ATRNL1, AUTS2, AVL9, BAAT, BACH2, BAHCC1, BCORL1, BEGAIN, BHLHE41, BICC1, BICRA, BICRAL, BIVM, BNIP5, BPIFB1, BPIFB4, BRAF, BRCA1, BRCA2, BRWD3, BSN, BTBD19, BTN2A1, C10orf90, C1orf226, C3AR1, C7orf57, CA12, CAB39L, CACNA1G, CACNA1I, CACNA2D3, CADPS, CAGE1, CALU, CAPN10, CARD14, CARD6, CATSPERG, CBL, CBLN2, CCDC148, CCDC154, CCDC174, CCDC88B, CCSER1, CD164, CD2, CD209, CD300LG, CD34, CDC14A, CDH6, CDHR3, CDK15, CDK16, CDK5RAP2, CDK6, CDPF1, CEACAM7, CECR2, CEL, CELA2A, CELF5, CELSR1, CEMIP, CEP164, CEP295, CEP44, CEP89, CEP97, CFAP74, CHCT1, CHD4, CHGB, CHPF2, CHRNA4, CHST6, CHUK, CIC, CIPC, CLDN16, CLEC7A, CLIP2, CLPTM1L, CMAS, CMTR2, CNOT6L, CNTN2, CNTNAP4, COL12A1, COL14A1, COL15A1, COL22A1, COL3A1, COL4A3, COL5A1, COL7A1, COPS7B, COPS9, COX8C, CPNE5, CPSF7, CR1, CRACD, CRBN, CREB3L2, CREBBP, CRNN, CRTAP, CSF2RA, CSF3R, CSMD1, CSMD3, CSRP2, CTDSPL, CTNNA1, CTNND2, CTNS, CTSA, CTSB, CTTN, CXCL14, CXXC1, CYB561D1, CYFIP2, CYP2C8, CYP7B1, DAAM2, DAPK1, DCAF1, DCAF5, DCAF8L1, DCC, DCHS2, DCPS, DCX, DDX11, DDX3X, DEPDC1, DEPTOR, DGKD, DGKE, DGKG, DHRSX, DHX15, DHX33, DIRAS2, DIXDC1, DLG5, DLX1, DMAC2, DMP1, DNAAF10, DNAH5, DNAH9, DNAJB5, DOCK2, DOCK7, DPF3, DPP3, DPYSL5, DSC3, DSCAM, DSG2, DTNBP1, DUSP8, DYSF, DZIP3, EBF2, EBI3, EDAR, EDC4, EEF2, EFCAB6, EFNA5, EGLN3, EIF2A, ELAVL3, ELOVL2, ELOVL4, EMSY, ENOSF1, EOLA1, EP400, EPC1, EPC2, EPHA3, EPHA4, EPPK1, EPS8, EPYC, ERLIN2, ESRRG, ETNK1, ETV6, EXOC3, EXOSC10, EXT1, EZH2, F8, FAM110B, FAM135B, FAM161A, FAM169A, FAM171A2, FAM184A, FAM187B, FAM20B, FAM47A, FANCD2, FAT1, FBN2, FBXO25, FBXO40, FBXO45, FBXO9, FFAR3, FGF14, FGF17, FGF9, FGL2, FIBCD1, FIGNL2, FLG2, FLNC, FLT3, FMN2, FOXR1, FPR1, FRMD4A, FRMD5, FRMPD2, FSD2, FSHR, FSTL5, FUS, FUT9, FZD1, FZD4, FZD5, FZR1, GABBR1, GABRA5, GABRB1, GABRP, GAK, GAL3ST4, GALNT9, GANAB, GATA2, GATA5, GCK, GDF11, GFOD2, GFPT2, GGH, GGT7, GHDC, GJC2, GLDN, GLI2, GLUL, GNL1, GOLT1B, GPC1, GPC5, GPD1L, GPR17, GPR37, GPR83, GPRASP1, GREB1, GREB1L, GRHL2, GRIK4, GSTCD, GUCY1A1, H2BC21, HAUS7, HEATR6, HECA, HECTD4, HELZ2, HERC2, HES2, HEXD, HFM1, HIP1R, HMOX1, HNF1B, HNMT, HNRNPLL, HOXC13, HS3ST3B1, HS6ST2, HSD11B1, HSPA9, HSPB7, HUS1, ICE1, IDS, IFIH1, IFNA14, IGDCC4, IGF2BP1, IGF2R, IGSF5, IL22RA1, IL2RG, IL36RN, INTS11, INTU, IREB2, IRF1, ITGA2B, ITGA9, ITIH1, JAK1, JAK2, JCAD, JKAMP, JRK, JUN, KALRN, KANK1, KATNAL1, KATNBL1, KATNIP, KBTBD11, KCNA10, KCNC1, KCNG2, KCNJ3, KCNU1, KDF1, KDM5B, KDM5C, KDM5D, KHDC1, KIF21A, KIF5C, KIFAP3, KIT, KLHL3, KLHL6, KLHL8, KLK5, KRAS, KRR1, KRT13, KRT15, KRT16, KRT7, KRT71, KRT74, KRT81, KRTAP10-9, KRTAP26-1, KSR1, L3MBTL1, LAMA1, LAMA2, LAMC3, LARP4, LARP4B, LAS1L, LCA5L, LCORL, LDLR, LEMD3, LGALS9C, LGALSL, LGI3, LIMD2, LIMS2, LMNA, LMOD3, LMTK3, LNX1, LRBA, LRFN5, LRIT2, LRP2BP, LRRC8B, LRRK2, LUC7L3, LYNX1, LYST, LYZ, MAGEF1, MAGI1, MAP3K1, MAP7, MATN4, MAVS, MB21D2, MBIP, MCF2L, MDH1, MEAK7, MED10, MED13L, MED28, MEGF10, MEGF6, MEGF8, MEGF9, METAP2, MGA, MGAT1, MID1, MIDEAS, MIMS1, MLLT1, MMP28, MOAP1, MOGAT3, MORC1, MOSPD2, MPP7, MPPED2, MRC2, MRGPRX1, MRPL2, MS4A1, MSLN, MSN, MTHFSD, MTLN, MTMR3, MTSS1, MTURN, MTX3, MUC12, MUC16, MUC5B, MUC7, MXRA5, MYBPC1, MYCBP2, MYH13, MYH14, MYH2, MYH4, MYH6, MYO1A, MYO5C, MYOF, NAALADL2, NAP1L1, NAV2, NBEAL1, NBEAL2, NCKAP5, NCOR2, NDOR1, NF1, NFKB2, NFS1, NISCH, NKPD1, NLGN1, NME8, NNMT, NOTCH2, NPAS4, NPC1L1, NPNT, NR2F2, NR2F6, NR4A2, NRAS, NRF1, NRK, NSMCE1, NSRP1, NT5C1B, NT5C2, NUGGC, NUMA1, NUP155, NUP210, NUSAP1, NXF1, OBSCN, ONECUT1, OPCML, OPHN1, OR4N2, OR51G1, OR56A1, OR5AC2, OR5M9, OR7G2, OSBP2, OSBPL2, OSGIN2, OTUB2, OTUD7B, PAH, PAK1, PANK4, PANX2, PAOX, PAPPA2, PARD3B, PARP1, PARP15, PARP4, PAX2, PAXBP1, PCBP3, PCDH8, PCDHA10, PCDHB10, PCDHB4, PCLO, PCSK1, PCSK9, PDE4C, PDE6B, PDLIM5, PDP1, PDZD7, PDZD8, PDZRN3, PEG3, PELP1, PEX16, PEX3, PFKM, PFKP, PGAP3, PGGT1B, PGLYRP2, PHF3, PHF6, PHKA1, PIAS1, PIDD1, PIEZO2, PIGN, PIK3CD, PIK3R4, PITPNM3, PKD1, PLCG1, PLCH2, PLEC, PLEKHA5, PLEKHG3, PLIN3, PLPP1, PMFBP1, PNPLA7, PNRC1, POLE, POLR3A, POM121C, POSTN, POT1, PPARGC1A, PPDPFL, PPEF2, PPM1D, PPP2CB, PPP2R3B, PPP2R5A, PQBP1, PRKD1, PRKDC, PRMT5, PRR27, PSMA7, PSME1, PSORS1C2, PTCH1, PTGS2, PTPDC1, PTPN11, PTPN23, PTPRN2, PTPRS, PWP2, PXDNL, PYDC2, RAD18, RANBP2, RAPGEF2, RASAL1, RASGRP4, RAVER1, RBFOX1, RBM28, RBM33, RBP1, REEP4, REG4, RERE, REV3L, REXO4, RFLNA, RGS12, RGS19, RGS22, RGS7, RIMS1, RIN1, RIN3, RIPPLY3, RNASEH1, RNF126, RNF182, RNF6, RPL37, RPS3, RRAS, RRAS2, RREB1, RRP12, RSF1, RSPH1, RSPH6A, RSPO2, RTKN, RTL4, RTL9, RTN4, RUNX1, RUVBL2, RYR1, RYR3, SACK1A, SACS, SALL3, SAMD11, SAMD9, SATB1, SBF2, SCAPER, SCNN1B, SCPEP1, SDK2, SEC16B, SEC23A, SEL1L2, SELENON, SELENOT, SEMA5A, SEMA6D, SERAC1, SERINC1, SERPINB7, SETBP1, SF3A1, SF3B1, SFRP1, SGCA, SGCD, SGIP1, SH3BGRL2, SHANK1, SHANK2, SHANK3, SHISAL2B, SI, SIGLEC7, SIM2, SIN3A, SINHCAF, SIPA1L2, SKA3, SLA, SLC12A2, SLC18A1, SLC1A5, SLC2A13, SLC46A2, SLC7A2, SLC8A1, SLC8A2, SLC9A3, SLCO1C1, SLIT2, SLITRK6, SMARCA2, SMC3, SMCO4, SMR3B, SMYD1, SORCS2, SOS1, SOX30, SOX7, SP100, SPACA7, SPAG17, SPATA16, SPATA7, SPATC1, SPDYE4, SPG7, SPHKAP, SPIN2B, SPPL2C, SPRR2D, SPRR3, SPSB2, SPTA1, SPTB, SPTBN4, SRRM4, SRRM5, SS18L1, SSTR1, STAB2, STARD8, STK17A, STK38L, STX4, SVEP1, SYAP1, SYNE1, SYNPO2, SYT1, SYT15, TACC3, TANC1, TAS1R2, TATDN3, TBC1D10B, TBC1D24, TCEAL7, TCERG1L, TCFL5, TECPR1, TECRL, TENM2, TENM4, TESC, TESK2, TEX13A, TFEB, TFIP11, TGM3, TH, THADA, THAP2, TIGD7, TIPE3, TJAP1, TJP2, TLCD2, TLE4, TLK1, TM4SF19, TM7SF3, TMC5, TMED10, TMED7, TMEFF2, TMEM132B, TMEM132D, TMEM143, TMEM145, TMEM214, TMEM63C, TMPPE, TMPRSS11D, TMPRSS9, TMSB15B, TMTC4, TNC, TNIK, TNMD, TOP1, TP53, TPRN, TRANK1, TRAT1, TREM1, TRIM2, TRIO, TRIOBP, TRMU, TRPC1, TRPM1, TSC2, TTC7B, TTLL2, TTN, TUBA3C, TUBA8, TYK2, UAP1, UBA1, UBE2G1, UBE2M, UBE2O, UBL3, UBL7, UBQLN1, UBR3, UGT3A1, UGT8, UNC13C, UNC45B, UNC80, UPF2, UQCR10, USH1C, USH2A, USP11, USP2, USP27X, USP6NL, VASN, VEGFB, VGLL3, VPS13D, VPS9D1, VWA3A, WAPL, WDFY3, WDR12, WDR27, WDR43, WDR72, WT1, WWC3, XPO4, XPO5, YTHDC2, YWHAZ, ZBTB11, ZC3H7B, ZCCHC14, ZDHHC22, ZFHX3, ZFP36L2, ZFP64, ZFR2, ZGPAT, ZNF185, ZNF189, ZNF248, ZNF254, ZNF335, ZNF384, ZNF391, ZNF418, ZNF445, ZNF454, ZNF48, ZNF554, ZNF625, ZNF761, ZNF780A, ZNF93, ZSWIM2, ZYG11A

Column: 41467_2021_21255_MOESM17_ESM.xlsx-Sup_Data_14_Germ_Gene_List-Unnamed_1
Caption: of 84 patients (15%, 95% exact binomial CI: 8.5–25.0%) (Table 2 & Supplementary Data 12–**14**)  Supplementary Data 14
Genes (621): A2ML1, ABCA4, ABCB7, ABCD1, ABI1, ABL1, ABL2, ABRAXAS1, ACD, ACKR3, ACSL3, ACSL6, ADA, AFDN, AFF1, AFF3, AFF4, AK2, AKAP9, AKT1, AKT2, ALDH2, ALK, AMER1, ANKRD26, AP3B1, APC, ARHGAP26, ARHGEF12, ARID1A, ARID2, ARID5B, ARNT, ASPSCR1, ASXL1, ASXL2, ATIC, ATM, ATR, ATRX, AXIN2, BAP1, BARD1, BCL10, BCL11A, BCL11B, BCL2, BCL2L11, BCL3, BCL6, BCL7A, BCL9, BCOR, BCORL1, BCR, BIRC3, BLM, BMP4, BMPR1A, BRAF, BRCA1, BRCA2, BRD3, BRD4, BRIP1, BTG1, BTK, BUB1B, CALR, CAMTA1, CANT1, CARD11, CARS1, CASP10, CASP8, CBFA2T3, CBFB, CBL, CBLB, CBLC, CCDC6, CCNB1IP1, CCND1, CCND2, CCND3, CCNE1, CD274, CD74, CD79A, CD79B, CDAN1, CDC25A, CDC6, CDC73, CDH1, CDH11, CDK12, CDK4, CDK6, CDKN1A, CDKN1C, CDKN2A, CDKN2C, CDX2, CEBPA, CEBPE, CEP43, CHCHD7, CHEK2, CHIC2, CHN1, CIC, CIITA, CLP1, CLTC, CLTCL1, CNBP, CNTRL, COX6C, CREB1, CREB3L1, CREB3L2, CREBBP, CRLF2, CRTC1, CRTC3, CSF3R, CTC1, CTCF, CTNNB1, CXCR4, CYLD, DAXX, DDB2, DDIT3, DDX10, DDX41, DDX5, DDX6, DEK, DICER1, DIP2B, DIS3L2, DKC1, DNM2, DNMT3A, DUSP10, EBF1, ECT2L, EGFR, EIF3H, EIF4A2, ELANE, ELF4, ELK4, ELL, ELN, EML4, EP300, EPCAM, EPOR, EPS15, ERBB2, ERCC1, ERCC2, ERCC3, ERCC4, ERCC5, ERG, ETV1, ETV4, ETV5, ETV6, EXT1, EXT2, EZH2, EZR, FANCA, FANCB, FANCC, FANCD2, FANCE, FANCF, FANCG, FANCI, FANCL, FANCM, FAP, FBXO11, FBXW7, FCGR2B, FCRL4, FEV, FGFR1, FGFR2, FGFR3, FH, FHIT, FIP1L1, FLCN, FLI1, FLNA, FLT3, FNBP1, FOXL2, FOXO1, FOXO3, FOXO4, FOXP1, FRG1, FRG2, FSTL3, FUBP1, FUS, G6PC3, GAR1, GAS7, GATA1, GATA2, GATA3, GFI1, GFI1B, GMPS, GNA11, GNAQ, GOLGA5, GOPC, GPC3, GPHN, GREM1, H3-3A, H4C1, H4C9, HAX1, HERPUD1, HEY1, HIP1, HLF, HMGA1, HMGA2, HNRNPA2B1, HOOK3, HOXA11, HOXA13, HOXA9, HOXB13, HOXC11, HOXC13, HOXD11, HOXD13, HRAS, HSP90AA1, HSP90AB1, HSPA9, IDH1, IDH2, IGF2R, IGH, IGK, IGL, IKZF1, IL2, IL21R, IL6ST, IL7R, IRF4, IRF8, ITK, JAGN1, JAK1, JAK2, JAK3, JAZF1, JUN, KAT6A, KAT6B, KDM5A, KDM5C, KDM6A, KDR, KDSR, KIAA1549, KIF5B, KIT, KLF4, KLF6, KLK2, KMT2A, KMT2C, KMT2D, KNL1, KRAS, KTN1, LAMA5, LAMTOR2, LASP1, LCK, LCP1, LHFPL6, LIFR, LIG4, LMO1, LMO2, LPP, LRIG3, LYL1, LYST, LZTR1, MAF, MAFB, MALT1, MAML2, MAP2K1, MAP2K2, MAP2K4, MAX, MDM2, MDM4, MECOM, MED12, MEN1, MET, MFN2, MITF, MLF1, MLH1, MLLT1, MLLT10, MLLT11, MLLT3, MLLT6, MN1, MNX1, MPL, MRE11, MRTFA, MSH2, MSH6, MSI2, MSN, MTCP1, MUC1, MUTYH, MYB, MYC, MYCL, MYCN, MYD88, MYNN, NACA, NBN, NCKIPSD, NCOA1, NCOA2, NCOA4, NDRG1, NF1, NF2, NFE2L2, NFIB, NFKB2, NHP2, NIN, NKX2-1, NONO, NOP10, NOTCH2, NPAT, NPM1, NR4A3, NRAS, NSD1, NSD2, NTRK1, NTRK3, NUMA1, NUP214, NUP98, NUTM1, NUTM2A, NUTM2B, OLIG2, OMD, OTX2, P2RY8, PALB2, PALLD, PARN, PATZ1, PAX3, PAX5, PAX7, PAX8, PBRM1, PBX1, PCM1, PCSK7, PDCD1LG2, PDE4DIP, PDGFB, PDGFRA, PDGFRB, PDS5B, PER1, PHF6, PHOX2B, PICALM, PIGA, PIK3C3, PIK3CA, PIK3R1, PIM1, PINK1, PLAG1, PMEL, PML, PMS1, PMS2, POLD1, POLD3, POLE, POT1, POU2AF1, POU2AF3, POU5F1, PPARG, PPM1D, PPP2R1A, PRCC, PRDM1, PRDM16, PRF1, PRKAR1A, PRPF40B, PRRX1, PSIP1, PTCH1, PTEN, PTPN11, RAB27A, RABEP1, RAC2, RAD50, RAD51B, RAD51C, RAD51D, RAF1, RAG1, RAG2, RALGDS, RANBP17, RAP1GDS1, RARA, RASA1, RASA2, RASAL2, RASD1, RB1, RBBP6, RBM15, RBM8A, RECQL4, REL, RET, RHBDF2, RHOH, RHPN2, RIT1, RMI2, RNF213, ROS1, RPL11, RPL15, RPL22, RPL26, RPL35A, RPL5, RPN1, RPS10, RPS14, RPS17, RPS19, RPS24, RPS26, RPS7, RRAS, RTEL1, RUNX1, SAMD9, SAMD9L, SBDS, SCG5, SCN9A, SDC4, SDHA, SDHAF2, SDHB, SDHC, SDHD, SEPTIN5, SEPTIN6, SEPTIN9, SET, SETBP1, SETD2, SF1, SF3A1, SF3B1, SFPQ, SH2B3, SH2D1A, SH3GL1, SHOC2, SHROOM2, SLC34A2, SLC45A3, SLX4, SMAD4, SMAD7, SMARCA4, SMARCB1, SMARCD2, SMC1A, SMO, SNX29, SOCS1, SOS1, SOS2, SOX2, SPECC1, SPRED1, SRGAP3, SRP72, SRSF2, SRSF3, SS18, SS18L1, SSX1, SSX2, SSX4, STAG2, STK11, STX11, STXBP2, SUFU, SUZ12, SYK, TAF15, TAL1, TAL2, TCEA1, TCF12, TCF3, TCF7L1, TCF7L2, TCL1A, TENT5C, TERT, TET1, TET2, TFE3, TFG, TFPT, TFRC, TGFBR1, TGFBR2, THRAP3, TINF2, TLX1, TLX3, TMEM127, TMPRSS2, TNFAIP3, TNFRSF14, TNFRSF17, TOP1, TP53, TPM3, TPM4, TPR, TRA, TRAF7, TRB, TRD, TRG, TRIM24, TRIM27, TRIM33, TRIP11, TSC1, TSC2, TSHR, TTL, TYK2, U2AF1, U2AF2, UNC13D, USB1, USP6, VHL, VPS13B, VPS45, VTI1A, WAS, WDCP, WIF1, WRAP53, WRN, WT1, WWTR1, XPA, XPC, XPO1, XRCC2, YWHAE, ZBTB16, ZMYM2, ZNF331, ZNF384, ZNF521, ZRSR2

Column: 41467_2021_21255_MOESM17_ESM.xlsx-Sup_Data_14_Germ_Gene_List-Unnamed_2
Caption: of 84 patients (15%, 95% exact binomial CI: 8.5–25.0%) (Table 2 & Supplementary Data 12–**14**)  Supplementary Data 14
Genes (622): A2ML1, ABCA4, ABCB7, ABCD1, ABI1, ABL1, ABL2, ABRAXAS1, ACD, ACKR3, ACSL3, ACSL6, ADA, AFDN, AFF1, AFF3, AFF4, AK2, AKAP9, AKT1, AKT2, ALDH2, ALK, AMER1, ANKRD26, AP3B1, APC, ARHGAP26, ARHGEF12, ARID1A, ARID2, ARID5B, ARNT, ASPSCR1, ASXL1, ASXL2, ATIC, ATM, ATR, ATRX, AXIN2, BAP1, BARD1, BCL10, BCL11A, BCL11B, BCL2, BCL2L11, BCL3, BCL6, BCL7A, BCL9, BCOR, BCORL1, BCR, BIRC3, BLM, BMP4, BMPR1A, BRAF, BRCA1, BRCA2, BRD3, BRD4, BRIP1, BTG1, BTK, BUB1B, CALR, CAMTA1, CANT1, CARD11, CARS1, CASP10, CASP8, CBFA2T3, CBFB, CBL, CBLB, CBLC, CCDC6, CCNB1IP1, CCND1, CCND2, CCND3, CCNE1, CD274, CD74, CD79A, CD79B, CDAN1, CDC25A, CDC6, CDC73, CDH1, CDH11, CDK12, CDK4, CDK6, CDKN1A, CDKN1C, CDKN2A, CDKN2C, CDX2, CEBPA, CEBPE, CEP43, CHCHD7, CHEK2, CHIC2, CHN1, CIC, CIITA, CLP1, CLTC, CLTCL1, CNBP, CNTRL, COX6C, CREB1, CREB3L1, CREB3L2, CREBBP, CRLF2, CRTC1, CRTC3, CSF3R, CTC1, CTCF, CTNNB1, CXCR4, CYLD, DAXX, DDB2, DDIT3, DDX10, DDX41, DDX5, DDX6, DEK, DICER1, DIP2B, DIS3L2, DKC1, DNM2, DNMT3A, DUSP10, EBF1, ECT2L, EGFR, EIF3H, EIF4A2, ELANE, ELF4, ELK4, ELL, ELN, EML4, EP300, EPCAM, EPOR, EPS15, ERBB2, ERCC1, ERCC2, ERCC3, ERCC4, ERCC5, ERG, ETV1, ETV4, ETV5, ETV6, EXT1, EXT2, EZH2, EZR, FANCA, FANCB, FANCC, FANCD2, FANCE, FANCF, FANCG, FANCI, FANCL, FANCM, FAP, FBXO11, FBXW7, FCGR2B, FCRL4, FEV, FGFR1, FGFR2, FGFR3, FH, FHIT, FIP1L1, FLCN, FLI1, FLNA, FLT3, FNBP1, FOXL2, FOXO1, FOXO3, FOXO4, FOXP1, FRG1, FRG2, FSTL3, FUBP1, FUS, G6PC3, GAR1, GAS7, GATA1, GATA2, GATA3, GFI1, GFI1B, GMPS, GNA11, GNAQ, GOLGA5, GOPC, GPC3, GPHN, GREM1, H3-3A, H4C1, H4C9, HAX1, HERPUD1, HEY1, HIP1, HLF, HMGA1, HMGA2, HNRNPA2B1, HOOK3, HOXA11, HOXA13, HOXA9, HOXB13, HOXC11, HOXC13, HOXD11, HOXD13, HRAS, HSP90AA1, HSP90AB1, HSPA9, IDH1, IDH2, IGF2R, IGH, IGK, IGL, IKZF1, IL2, IL21R, IL6ST, IL7R, IRF4, IRF8, ITK, JAGN1, JAK1, JAK2, JAK3, JAZF1, JUN, KAT6A, KAT6B, KDM5A, KDM5C, KDM6A, KDR, KDSR, KIAA1549, KIF5B, KIT, KLF4, KLF6, KLK2, KMT2A, KMT2C, KMT2D, KNL1, KRAS, KTN1, LAMA5, LAMTOR2, LASP1, LCK, LCP1, LHFPL6, LIFR, LIG4, LMO1, LMO2, LPP, LRIG3, LYL1, LYST, LZTR1, MAF, MAFB, MALT1, MAML2, MAP2K1, MAP2K2, MAP2K4, MAX, MDM2, MDM4, MECOM, MED12, MEN1, MET, MFN2, MITF, MLF1, MLH1, MLLT1, MLLT10, MLLT11, MLLT3, MLLT6, MN1, MNX1, MPL, MRE11, MRTFA, MSH2, MSH6, MSI2, MSN, MTCP1, MUC1, MUTYH, MYB, MYC, MYCL, MYCN, MYD88, MYNN, NACA, NBN, NCKIPSD, NCOA1, NCOA2, NCOA4, NDRG1, NF1, NF2, NFE2L2, NFIB, NFKB2, NHP2, NIN, NKX2-1, NONO, NOP10, NOTCH2, NPAT, NPM1, NR4A3, NRAS, NSD1, NSD2, NTRK1, NTRK3, NUMA1, NUP214, NUP98, NUTM1, NUTM2A, NUTM2B, OLIG2, OMD, OTX2, P2RY8, PALB2, PALLD, PARN, PATZ1, PAX3, PAX5, PAX7, PAX8, PBRM1, PBX1, PCM1, PCSK7, PDCD1LG2, PDE4DIP, PDGFB, PDGFRA, PDGFRB, PDS5B, PER1, PHF6, PHOX2B, PICALM, PIGA, PIK3C3, PIK3CA, PIK3R1, PIM1, PINK1, PLAG1, PMEL, PML, PMS1, PMS2, POLD1, POLD3, POLE, POT1, POU2AF1, POU2AF3, POU5F1, PPARG, PPM1D, PPP2R1A, PRCC, PRDM1, PRDM16, PRF1, PRKAR1A, PRPF40B, PRRX1, PSIP1, PTCH1, PTEN, PTPN11, RAB27A, RABEP1, RAC2, RAD50, RAD51B, RAD51C, RAD51D, RAF1, RAG1, RAG2, RALGDS, RANBP17, RAP1GDS1, RARA, RASA1, RASA2, RASAL2, RASD1, RB1, RBBP6, RBM15, RBM8A, RECQL4, REL, RET, RHBDF2, RHOH, RHPN2, RIT1, RMI2, RNF213, ROS1, RPL11, RPL15, RPL22, RPL26, RPL35A, RPL5, RPN1, RPS10, RPS14, RPS17, RPS19, RPS24, RPS26, RPS7, RRAS, RRAS2, RTEL1, RUNX1, SAMD9, SAMD9L, SBDS, SCG5, SCN9A, SDC4, SDHA, SDHAF2, SDHB, SDHC, SDHD, SEPTIN5, SEPTIN6, SEPTIN9, SET, SETBP1, SETD2, SF1, SF3A1, SF3B1, SFPQ, SH2B3, SH2D1A, SH3GL1, SHOC2, SHROOM2, SLC34A2, SLC45A3, SLX4, SMAD4, SMAD7, SMARCA4, SMARCB1, SMARCD2, SMC1A, SMO, SNX29, SOCS1, SOS1, SOS2, SOX2, SPECC1, SPRED1, SRGAP3, SRP72, SRSF2, SRSF3, SS18, SS18L1, SSX1, SSX2, SSX4, STAG2, STK11, STX11, STXBP2, SUFU, SUZ12, SYK, TAF15, TAL1, TAL2, TCEA1, TCF12, TCF3, TCF7L1, TCF7L2, TCL1A, TENT5C, TERT, TET1, TET2, TFE3, TFG, TFPT, TFRC, TGFBR1, TGFBR2, THRAP3, TINF2, TLX1, TLX3, TMEM127, TMPRSS2, TNFAIP3, TNFRSF14, TNFRSF17, TOP1, TP53, TPM3, TPM4, TPR, TRA, TRAF7, TRB, TRD, TRG, TRIM24, TRIM27, TRIM33, TRIP11, TSC1, TSC2, TSHR, TTL, TYK2, U2AF1, U2AF2, UNC13D, USB1, USP6, VHL, VPS13B, VPS45, VTI1A, WAS, WDCP, WIF1, WRAP53, WRN, WT1, WWTR1, XPA, XPC, XPO1, XRCC2, YWHAE, ZBTB16, ZMYM2, ZNF331, ZNF384, ZNF521, ZRSR2

Column: 41467_2021_21255_MOESM16_ESM.xlsx-Sup_Data_13_N_Only_Clin_Data-Mutated_Gene
Caption: Supplementary Data 13
Genes (9): ARID2, CREBBP, ETV6, FANCD2, NF1, PMS2, RPL22, TP53, TRIP11

Column: 41467_2021_21255_MOESM7_ESM.xlsx-Sup_Data_4_Somatic_Variants-Unnamed_2
Caption: brain (3%) neoplasms (Fig. 1a). The median age at tMN was 13.6 years (range: 1.2–2**4**)  Supplementary Data 4
Genes (1472): AAK1, AARS1, AASS, ABCA1, ABCA10, ABCA3, ABCA5, ABCA7, ABCA8, ABCC6, ABCC9, ABCD2, ABCF3, ABRA, ACACB, ACADSB, ACAP3, ACER3, ACO1, ACOT13, ACP1, ACP6, ACSM2A, ACSS1, ACSS2, ACTR1A, ACVR2A, ADAM30, ADAMTS14, ADAMTS15, ADAMTS17, ADAMTS2, ADAMTS20, ADAMTS6, ADAMTSL1, ADCY1, ADCY10, ADCY2, ADCYAP1R1, ADGRE3, ADGRF4, ADGRF5, ADGRL3, ADGRV1, ADHFE1, ADI1, ADM5, AFAP1L1, AFAP1L2, AFM, AGAP2, AGBL4, AGFG1, AGTR2, AHDC1, AHNAK, AHRR, AICDA, AIFM3, AIPL1, AKT3, ALDH4A1, ALG10, ALG10B, AMOT, AMPD3, AMY1A, ANGPTL1, ANKMY1, ANKRD12, ANKRD30B, ANKRD33B, ANKS1B, ANKS4B, AP3M2, AP5Z1, APC2, APOB, APOBEC3G, APOBR, AQR, AR, ARB2A, ARFGEF3, ARHGAP27, ARHGAP28, ARHGAP32, ARHGAP39, ARHGEF10, ARHGEF10L, ARHGEF19, ARHGEF25, ARHGEF26, ARK2C, ARMC9, ARMH3, ASAP2, ASB1, ASB5, ASGR2, ASIC4, ASIC5, ASNSD1, ASTL, ASTN1, ASXL1, ASXL2, ASXL3, ATG2A, ATP11A, ATP11C, ATP1A1, ATP1B1, ATP2A1, ATP2B4, ATP6V0B, ATP6V1C1, ATP8A1, ATP8B2, ATP9A, ATR, ATRNL1, AUTS2, AVL9, B3GALT4, BAAT, BACH2, BAHCC1, BAZ2B, BCL9L, BCORL1, BCS1L, BEGAIN, BHLHE41, BICC1, BICRA, BICRAL, BIVM, BLTP2, BMPR2, BNIP5, BPIFB1, BPIFB4, BPTF, BRAF, BRCA1, BRCA2, BRF1, BRPF1, BRWD3, BSN, BTBD18, BTBD19, BTN1A1, BTN2A1, C10orf90, C1QTNF6, C1QTNF8, C1orf226, C2orf15, C3AR1, C4orf51, C7orf57, CA12, CAB39L, CABLES1, CACNA1B, CACNA1E, CACNA1G, CACNA1H, CACNA1I, CACNA2D3, CACNB4, CAD, CADM2, CADPS, CAGE1, CALU, CAMK1G, CAPN10, CARD14, CARD6, CATSPERD, CATSPERG, CBL, CBLN2, CCDC148, CCDC154, CCDC170, CCDC174, CCDC39, CCDC51, CCDC87, CCDC88B, CCR9, CCSER1, CD109, CD164, CD2, CD209, CD300LG, CD34, CDC14A, CDC34, CDCP1, CDH6, CDHR3, CDK15, CDK16, CDK3, CDK5RAP2, CDK6, CDPF1, CDRT15, CDS1, CEACAM5, CEACAM7, CECR2, CEL, CELA2A, CELF4, CELF5, CELSR1, CEMIP, CENPW, CEP164, CEP170, CEP295, CEP44, CEP83, CEP89, CEP97, CFAP47, CFAP74, CFB, CGN, CHAT, CHCT1, CHD2, CHD4, CHD6, CHEK2, CHGB, CHODL, CHPF2, CHRDL1, CHRNA1, CHRNA4, CHRNB1, CHST11, CHST12, CHST4, CHST6, CHUK, CIC, CIMAP1D, CIPC, CLCA1, CLDN16, CLDN2, CLEC14A, CLEC4M, CLEC5A, CLEC7A, CLIP2, CLPTM1L, CMAS, CMKLR1, CMTR2, CNOT6L, CNPY2, CNTN2, CNTN3, CNTN5, CNTNAP4, CNTNAP5, COL11A2, COL12A1, COL14A1, COL15A1, COL19A1, COL22A1, COL2A1, COL3A1, COL4A3, COL5A1, COL6A6, COL7A1, COL9A3, COPS7B, COPS9, COX8C, CPNE5, CPSF7, CPTP, CPXM2, CR1, CR2, CRACD, CRBN, CREB3L2, CREBBP, CRISPLD2, CRNN, CRTAP, CSF2RA, CSF3R, CSMD1, CSMD3, CSN2, CSRP2, CTDSPL, CTNNA1, CTNND2, CTNS, CTSA, CTSB, CTTN, CXCL14, CXXC1, CYB561D1, CYFIP2, CYP2B6, CYP2C8, CYP4F11, CYP4F12, CYP7B1, DAAM2, DAPK1, DAZAP1, DCAF1, DCAF5, DCAF8L1, DCBLD2, DCC, DCHS2, DCLK1, DCN, DCPS, DCX, DDX11, DDX3X, DEFA5, DEK, DEPDC1, DEPTOR, DGKD, DGKE, DGKG, DHRS2, DHRSX, DHX15, DHX33, DHX34, DIRAS2, DIXDC1, DLG5, DLGAP2, DLX1, DMAC2, DMP1, DNAAF10, DNAH5, DNAH9, DNAI1, DNAJA4, DNAJB5, DNAJC6, DOCK2, DOCK7, DOK5, DPEP3, DPF3, DPP3, DPY19L4, DPYSL4, DPYSL5, DRC1, DRC7, DRD2, DSC3, DSCAM, DSG2, DTNBP1, DUOX2, DUSP8, DYNC1I1, DYSF, DZIP3, EBF1, EBF2, EBI3, EDAR, EDC4, EDIL3, EDN2, EEF2, EEFSEC, EFCAB6, EFNA5, EFR3B, EGLN3, EHMT2, EIF2A, ELAPOR1, ELAVL3, ELAVL4, ELF3, ELOA2, ELOVL2, ELOVL4, EMSY, EN2, ENDOU, ENOSF1, EOLA1, EP400, EPC1, EPC2, EPHA3, EPHA4, EPHA6, EPPK1, EPS8, EPYC, ERG, ERLIN1, ERLIN2, ERMARD, ESRRG, ESYT1, ETNK1, ETV6, EXOC3, EXOC3L1, EXOSC10, EXT1, EZH1, EZH2, F11, F11R, F5, F8, FAM110B, FAM135B, FAM161A, FAM169A, FAM171A2, FAM184A, FAM187B, FAM20B, FAM47A, FANCD2, FANCE, FAT1, FAT2, FBN2, FBXO25, FBXO40, FBXO45, FBXO9, FCMR, FDX2, FFAR3, FGF14, FGF17, FGF19, FGF9, FGL2, FIBCD1, FIGNL2, FKBP9, FKRP, FLG2, FLNC, FLT3, FMN2, FOXL2, FOXN4, FOXR1, FPR1, FREM1, FRMD4A, FRMD5, FRMPD2, FSD2, FSHR, FSTL5, FTCD, FUS, FUT9, FZD1, FZD4, FZD5, FZR1, G6PC1, GABBR1, GABPB2, GABRA5, GABRB1, GABRP, GABRR2, GAK, GAL3ST4, GALC, GALNT9, GANAB, GATA2, GATA5, GCGR, GCK, GDF11, GFOD2, GFPT2, GFRAL, GGH, GGT7, GHDC, GJC2, GLDN, GLI2, GLI3, GLUL, GMNC, GNB4, GNL1, GOLT1B, GP5, GPC1, GPC5, GPD1L, GPM6A, GPR153, GPR17, GPR26, GPR37, GPR83, GPRASP1, GPX8, GREB1, GREB1L, GRHL2, GRIK4, GSG1L, GSPT1, GSTCD, GUCY1A1, H2BC21, HAP1, HAUS7, HAUS8, HEATR1, HEATR6, HECA, HECTD4, HELZ2, HEPACAM2, HERC1, HERC2, HES2, HEXD, HFM1, HIP1R, HMCN1, HMGCLL1, HMOX1, HNF1B, HNMT, HNRNPA2B1, HNRNPH3, HNRNPLL, HOXB5, HOXC13, HS3ST2, HS3ST3B1, HS6ST2, HSD11B1, HSPA4L, HSPA9, HSPB7, HSPH1, HTR1A, HUS1, ICE1, IDS, IFIH1, IFNA14, IFNAR1, IGDCC4, IGF2BP1, IGF2R, IGSF10, IGSF5, IKZF1, IL22RA1, IL2RG, IL36RN, IMMT, INAVA, INTS11, INTU, IQGAP3, IRAK1, IREB2, IRF1, IRX5, ITGA2B, ITGA9, ITGAV, ITIH1, ITPR1, ITSN1, ITSN2, JAK1, JAK2, JCAD, JKAMP, JRK, JUN, KALRN, KANK1, KASH5, KAT6A, KATNAL1, KATNBL1, KATNIP, KBTBD11, KBTBD6, KCNA10, KCNAB3, KCNC1, KCND2, KCNG2, KCNH5, KCNJ3, KCNK5, KCNK9, KCNN4, KCNU1, KDF1, KDM4C, KDM5B, KDM5C, KDM5D, KHDC1, KIAA0232, KIAA1549L, KIF1A, KIF1C, KIF21A, KIF5C, KIFAP3, KIT, KLHL14, KLHL25, KLHL3, KLHL6, KLHL8, KLK13, KLK5, KNDC1, KRAS, KRR1, KRT13, KRT15, KRT16, KRT33B, KRT7, KRT71, KRT74, KRT77, KRT81, KRTAP10-9, KRTAP26-1, KSR1, KSR2, L3MBTL1, LAMA1, LAMA2, LAMC3, LARP4, LARP4B, LAS1L, LCA5L, LCORL, LDLR, LEMD3, LGALS9C, LGALSL, LGI1, LGI3, LIF, LIMD2, LIMS2, LMNA, LMOD3, LMTK3, LNX1, LPCAT2, LRBA, LRFN5, LRIT2, LRP1, LRP1B, LRP2BP, LRRC8B, LRRK2, LUC7L3, LYNX1, LYST, LYZ, LZTR1, LZTS1, MAGEF1, MAGI1, MALT1, MAP2, MAP3K1, MAP4K2, MAP7, MAPKBP1, MARVELD2, MATN1, MATN4, MAVS, MB21D2, MBD6, MBIP, MCAM, MCF2L, MCOLN3, MDH1, MEAK7, MED10, MED13L, MED28, MEGF10, MEGF6, MEGF8, MEGF9, MET, METAP2, METTL15, MEX3C, MGA, MGAT1, MICAL2, MID1, MIDEAS, MIER1, MIMS1, MLLT1, MLLT11, MMP28, MOAP1, MOGAT3, MORC1, MOSPD2, MOV10L1, MPL, MPP7, MPPED2, MRC2, MRGPRX1, MRPL2, MS4A1, MSH6, MSLN, MSN, MTHFSD, MTLN, MTMR3, MTMR7, MTNR1B, MTSS1, MTURN, MTX3, MUC12, MUC16, MUC4, MUC5B, MUC7, MXRA5, MYBL2, MYBPC1, MYCBP2, MYH13, MYH14, MYH2, MYH4, MYH6, MYLK4, MYO1A, MYO5C, MYO6, MYOF, NAALADL2, NAP1L1, NAT16, NAT8, NAV2, NBEAL1, NBEAL2, NCAM1, NCKAP5, NCOR2, NCS1, NDOR1, NEB, NF1, NFKB2, NFS1, NGF, NIFK, NISCH, NKPD1, NLGN1, NLRP14, NLRP8, NME8, NMI, NMRK2, NNMT, NOTCH2, NOX4, NPAS4, NPAT, NPBWR2, NPC1, NPC1L1, NPNT, NPR1, NPTX1, NR2F2, NR2F6, NR4A2, NRAS, NRF1, NRK, NRXN3, NSF, NSMCE1, NSRP1, NT5C1B, NT5C2, NUDT16, NUGGC, NUMA1, NUP155, NUP210, NUPR1, NUSAP1, NUTM2F, NXF1, NXF3, OBSCN, ONECUT1, ONECUT2, OPCML, OPHN1, OR1B1, OR4N2, OR51F1, OR51G1, OR56A1, OR5AC2, OR5AU1, OR5B2, OR5M9, OR5T1, OR7G2, OR8H3, OR9Q1, ORC3, OSBP2, OSBPL2, OSGIN2, OTUB2, OTUD7B, P2RX2, PADI2, PAH, PAK1, PAK5, PANK4, PANX2, PAOX, PAPPA2, PAQR4, PARD3B, PARP1, PARP15, PARP4, PATJ, PAX2, PAX6, PAXBP1, PCBP3, PCCA, PCCB, PCDH11X, PCDH17, PCDH8, PCDHA10, PCDHB10, PCDHB4, PCDHGA6, PCLO, PCSK1, PCSK4, PCSK9, PDE4C, PDE4DIP, PDE6B, PDGFRA, PDLIM5, PDP1, PDZD7, PDZD8, PDZRN3, PEG3, PELP1, PEX16, PEX3, PFKM, PFKP, PGAP3, PGGT1B, PGLYRP2, PHF10, PHF2, PHF3, PHF6, PHKA1, PHLPP2, PIAS1, PIDD1, PIEZO2, PIGN, PIK3CD, PIK3R3, PIK3R4, PITPNM3, PKD1, PLAAT5, PLAGL2, PLCG1, PLCH2, PLEC, PLEKHA5, PLEKHG3, PLEKHH3, PLIN3, PLPP1, PLXDC1, PLXNA3, PMFBP1, PMS2, PNLIPRP1, PNPLA1, PNPLA7, PNRC1, POF1B, POLE, POLR3A, POM121C, POSTN, POT1, POTEM, POU4F2, PPARGC1A, PPDPFL, PPEF2, PPFIA4, PPM1D, PPM1E, PPM1F, PPM1G, PPP1R12B, PPP1R27, PPP2CB, PPP2R3B, PPP2R5A, PPP3R1, PQBP1, PRAMEF6, PRB2, PRKCD, PRKCI, PRKCSH, PRKD1, PRKDC, PRMT5, PRND, PRPSAP2, PRR11, PRR14L, PRR27, PRRC2B, PSMA7, PSME1, PSORS1C2, PTCH1, PTGS2, PTPA, PTPDC1, PTPN1, PTPN11, PTPN23, PTPRN2, PTPRS, PTPRZ1, PWP2, PWWP2B, PWWP3B, PXDN, PXDNL, PYDC2, QRSL1, RAB3D, RAB4B, RAD18, RAD51B, RALGAPA1, RALGAPB, RANBP2, RAPGEF2, RAPGEF6, RASAL1, RASGRP2, RASGRP4, RAVER1, RBFOX1, RBM12, RBM28, RBM33, RBP1, RBP3, REDIC1, REEP4, REG4, RELN, RERE, REV3L, REXO1, REXO4, RFLNA, RFX7, RGL3, RGS12, RGS19, RGS22, RGS7, RHOBTB1, RIMBP2, RIMS1, RIN1, RIN3, RIPPLY3, RMP64, RNASEH1, RNF126, RNF182, RNF6, ROPN1B, ROR1, RP1, RPF2, RPL37, RPS3, RRAS, RRAS2, RRBP1, RREB1, RRP12, RSF1, RSPH1, RSPH6A, RSPO2, RTKN, RTL4, RTL9, RTN4, RUNX1, RUNX1T1, RUVBL2, RYR1, RYR2, RYR3, SACK1A, SACS, SALL3, SAMD11, SAMD9, SASH1, SATB1, SATL1, SBF2, SCAF4, SCAND1, SCAPER, SCARA3, SCN10A, SCNN1B, SCPEP1, SCRN3, SDC2, SDK2, SEC14L3, SEC14L5, SEC16B, SEC23A, SEC61B, SECTM1, SEL1L2, SELENON, SELENOT, SEMA5A, SEMA6D, SEPTIN6, SEPTIN7, SERAC1, SERINC1, SERPINB7, SETBP1, SF3A1, SF3B1, SFMBT1, SFRP1, SGCA, SGCD, SGIP1, SGK2, SGSM2, SH3BGRL2, SH3D19, SH3TC2, SHANK1, SHANK2, SHANK3, SHISAL2B, SI, SIDT1, SIGLEC7, SIM2, SIN3A, SINHCAF, SIPA1L2, SIPA1L3, SKA1, SKA3, SLA, SLAIN1, SLC12A2, SLC18A1, SLC1A5, SLC25A38, SLC26A9, SLC2A13, SLC35F4, SLC46A2, SLC4A4, SLC4A9, SLC5A12, SLC5A6, SLC7A2, SLC7A3, SLC8A1, SLC8A2, SLC9A3, SLC9A6, SLCO1C1, SLIT2, SLITRK6, SLN, SMAD2, SMARCA2, SMARCB1, SMC2, SMC3, SMCO2, SMCO4, SMR3B, SMYD1, SNCAIP, SNUPN, SNX20, SOBP, SORCS2, SORT1, SOS1, SOX30, SOX7, SP100, SP8, SPACA7, SPAG17, SPATA12, SPATA16, SPATA7, SPATC1, SPATS1, SPDYE4, SPG7, SPHKAP, SPIN2B, SPPL2C, SPRR2D, SPRR3, SPRY3, SPSB2, SPTA1, SPTB, SPTBN4, SRCIN1, SRGAP1, SRRM4, SRRM5, SS18L1, SSTR1, STAB2, STARD13, STARD8, STEAP4, STIM1, STK16, STK17A, STK38L, STOX2, STRC, STX4, STYK1, SULT1C2, SULT4A1, SVEP1, SYAP1, SYNE1, SYNPO2, SYT1, SYT15, SYT16, TACC3, TAF1C, TAF4, TAF4B, TANC1, TAS1R2, TATDN3, TBC1D10B, TBC1D12, TBC1D24, TCEAL7, TCERG1L, TCF7L1, TCFL5, TCTN3, TDG, TDRD9, TECPR1, TECRL, TEKT4, TENM2, TENM4, TESC, TESK2, TEX13A, TFAP2E, TFEB, TFIP11, TGFA, TGFBR3, TGM2, TGM3, TH, THADA, THAP2, THSD7A, TIGD7, TIPE1, TIPE3, TJAP1, TJP2, TLCD2, TLE3, TLE4, TLK1, TLL2, TM4SF19, TM7SF3, TMC5, TMED10, TMED7, TMEFF2, TMEM132B, TMEM132D, TMEM143, TMEM145, TMEM177, TMEM184B, TMEM214, TMEM233, TMEM273, TMEM51, TMEM63C, TMPPE, TMPRSS11D, TMPRSS15, TMPRSS5, TMPRSS9, TMSB15B, TMTC4, TNC, TNFRSF11A, TNIK, TNIP3, TNMD, TNXB, TOP1, TP53, TPRG1, TPRN, TRABD, TRAF7, TRANK1, TRAT1, TRDN, TREM1, TRIM2, TRIM62, TRIM68, TRIO, TRIOBP, TRMU, TRPC1, TRPC4, TRPM1, TRPM6, TRPM8, TRRAP, TSC2, TSFM, TTC7B, TTLL2, TTN, TUBA3C, TUBA8, TYK2, TYW3, UAP1, UBA1, UBE2G1, UBE2M, UBE2O, UBL3, UBL7, UBOX5, UBQLN1, UBR1, UBR3, UBR4, UBR5, UBXN10, UGT2B15, UGT3A1, UGT8, UNC13C, UNC45B, UNC80, UPF2, UQCR10, USH1C, USH2A, USP11, USP2, USP26, USP27X, USP28, USP31, USP35, USP6, USP6NL, USP9X, VASH1, VASN, VCAN, VEGFB, VGLL3, VIT, VPS13D, VPS16, VPS33B, VPS9D1, VSIR, VWA3A, VWA8, VWF, WAPL, WDFY3, WDR12, WDR27, WDR43, WDR47, WDR49, WDR72, WFS1, WNK2, WSCD2, WT1, WWC1, WWC3, XPO4, XPO5, XPR1, YES1, YTHDC2, YWHAZ, ZAN, ZBTB11, ZBTB35, ZBTB5, ZC3H13, ZC3H7B, ZCCHC14, ZDHHC22, ZFHX3, ZFP36L2, ZFP64, ZFR2, ZGPAT, ZHX2, ZIC3, ZMYM2, ZNF112, ZNF133, ZNF175, ZNF185, ZNF189, ZNF208, ZNF230, ZNF248, ZNF254, ZNF275, ZNF282, ZNF317, ZNF335, ZNF384, ZNF391, ZNF415, ZNF418, ZNF445, ZNF454, ZNF48, ZNF507, ZNF547, ZNF554, ZNF568, ZNF575, ZNF578, ZNF609, ZNF623, ZNF625, ZNF660, ZNF761, ZNF780A, ZNF780B, ZNF782, ZNF845, ZNF883, ZNF93, ZSWIM2, ZWINT, ZYG11A
